Paper: PMC7680847
Gene lists read by software from the paper's tables and supplementary files (Rummagene). Names were converted to human gene symbols, whatever the organism studied; row order is not kept.

Column: fcvm-07-582350.nxml--GeneName
Caption: 99% coverage and a depth of >100 ×. After filtration of the WES data (**Table 1**)  The gene list after WES data filtration of the patientSEPTIN4AKR1C2BCAP31BRS3H2BFWTHLA-DPA1MMP21SPATA13
Genes (8): AKR1C2, BCAP31, BRS3, H2BW1, HLA-DPA1, MMP21, SEPTIN4, SPATA13
